Source: Rummagene, which extracts columns of genes from supplementary tables. Genes are given as human symbols even where the study used another organism, and not in the table's order.

Genes (7): AFP, ALB, GAPDH, KRT19, KRT8, SERPINA1, TAT
Column: pone.0039294.s001.doc-0-Gene
Caption: gel electrophoresis. Primer sets were synthesized based on publicly available human nucleotide sequences (see **Table S1**)  PCR primer sets.(DOC)  Click here for additional data file

Paper: PMC3377749
